Gene lists read by software from the paper's tables and supplementary files (Rummagene). Names were converted to human gene symbols, whatever the organism studied; row order is not kept.

Genes (157): RIT1 RHOU NKIRAS2 ARL5A RAB31 RABL3 RAP1A ARL5C ARL9 ARL8B GNAT1 RND2 RABL2B ARL1 RAB33B RAB6A RASL10B ARL8A RAB22A RAB9B RAB20 ERAS ARL17A RAB5B ARL16 RAB6D GNA11 GNAS RAB7B RAB39A ARL6 GNA14 GNAQ RERGL RAB21 RAB4B RAB34 RHOC RAB17 GNA12 GNAT3 RAB41 RASL12 RAB14 ARL13A RAB6C ARL2 CDC42 RAB15 ARL14 RASL11B RAB23 RAB2B RASL10A ARF5 RAB28 RAB44 HRAS RAB5C RAB4A GNAI1 RHOG RAB2A RAB27B GNA13 RAB37 RAB7A RABL6 RND1 RAB32 GNAO1 RHOBTB1 RAB19 RAB38 ARL11 GNA15 RAP1B RAB1A RAB11B RAB29 RAB8A KRAS RAB6B RAB36 RAP2A RAC3 RHOBTB2 RRAS2 RALA RAB18 RHOH RHOA RAB40AL RHOB NKIRAS1 ARL3 GNAI2 RAB26 ARL4C RAB11A RAC1 RAB30 RAB39B ARF6 RAB12 RAB35 RND3 RAP2C RERG RAC2 RAB25 RAB3B RAB9A RABL2A GNAL RAB40B RHOJ RALB ARL4D RAB42 GNAZ GNAT2 RAB3C RHOQ RIT2 ARL15 RHOD RAB40A ARF3 RAB1B RAB24 RHOF NRAS RASEF RAB33A RRAS RAB40C RAB27A RAB10 ARFRP1 RAB8B RASL11A ARF4 ARF1 MRAS ARL5B RAB3A RAB3D RAB13 ARL13B RAB43 RAB5A GNAI3 ARL4A RAP2B ARL10 RHOV
Column: bsr-44-bsr20231420.nxml-Table_1-Gene_Name

Genes (201): CHN1 SIPA1L2 ARHGAP4 ARHGAP11A TBC1D23 AXIN1 SNX13 INPP5B RASA4 AGFG1 RASA4B STARD13 TBC1D21 ARHGAP19 TBC1D3I ARFGAP2 TBC1D2 RASAL1 RGS17 SNX25 ASAP2 TBC1D22A RAP1GAP TBC1D9B USP6 TBC1D12 TBC1D13 GIT1 TSC2 RGS8 ASAP3 ARHGAP39 ARHGAP9 GRK1 SIPA1 RGS20 ARHGAP28 AGFG2 MYO9A TBC1D3L RALGAPA2 TBC1D8B TBC1D3H AGAP2 RASA2 ADAP1 TBC1D9 ARHGAP25 TBC1D17 SGSM2 ASAP1 TBC1D14 RABGAP1 TBC1D2B GRK5 TBC1D26 GIT2 RGS11 GRK6 USP6NL GRTP1 ARHGAP32 RGS3 RGS19 ARFGAP1 RGS21 ARAP2 ARHGAP22 TBC1D22B RAP1GAP2 AXIN2 RGS13 RGS16 ACAP1 ARHGAP26 ARHGAP15 RGS12 SIPA1L1 RGS18 IQGAP3 TBC1D8 RGS5 ARHGAP33 RGS4 SRGAP3 TBC1D1 ARAP1 RALGAPA1 AGAP5 GARNL3 TBC1D3C PIK3R1 TBC1D4 SGSM3 STARD8 RGS6 AGAP6 TBC1D10C AGAP9 ARHGAP10 SMAP2 RGS2 RASA1 TBC1D3G ARHGAP40 FAM13A ABR IQGAP2 TBC1D30 DAB2IP PIK3R2 CHN2 ARHGAP45 ARHGAP20 RGS22 SRGAP2 ADAP2 ARHGAP12 DLC1 ARHGAP29 ARFGAP3 ARHGAP42 RACGAP1 TBC1D3D ACAP2 TBC1D3K TBC1D3B MYO9B TBC1D3E ARHGAP36 GMIP GRK7 ARHGAP18 RGS9 ARHGAP44 ARHGAP11B ARHGAP1 SIPA1L3 ARHGAP5 TBC1D19 ARHGAP31 ARAP3 SH3BP1 EVI5 ACAP3 TBC1D15 TBC1D3F RALGAPB FAM13B TBC1D25 ARHGEF11 SNX14 GRK3 TBC1D10A ARHGAP24 OPHN1 SRGAP1 TBC1D20 RGS10 ARHGAP6 AKAP10 ARHGAP35 GRK4 SYDE1 BCR SYDE2 ARHGAP30 TBC1D10B ARHGAP17 IQGAP1 ARHGAP8 TBCK AGAP4 TBC1D7 RASAL3 ARHGAP27 TBC1D16 OCRL AGAP3 RASA3 TBC1D3 AGAP1 SMAP1 EVI5L DEPDC1B TBC1D5 GAPVD1 ARHGAP21 RASAL2 SYNGAP1 TAGAP SGSM1 RABGAP1L RGS14 RGS1 ARHGAP23 RALBP1 TBC1D31 RGS7 NF1 GRK2
Column: bsr-44-bsr20231420.nxml-Table_2-Gene

Paper: PMC11139668
